Source: Rummagene, which extracts columns of genes from supplementary tables. Genes are given as human symbols even where the study used another organism, and not in the table's order.

Genes (5): GPC6 HES1 NDFIP2 TLE1 ZBTB20
Column: v1.xml-Table_2-Unnamed_10

Paper: PMC3689580
